Paper: PMC5374453
Gene lists read by software from the paper's tables and supplementary files (Rummagene). Names were converted to human gene symbols, whatever the organism studied; row order is not kept.

Column: zh7193.nxml--Unnamed_0
Caption: the highest fold change and/or biological function determined from IPA and a literature search (**Table 2**)  Genes of interest identified to be significantly differentially expressed in whole blood samples at 28 wk gestation from women who went on to develop preeclampsiaHLA-DRB1birthweight (28)intrahepatic choleostasis (10)inflammatory bowel disease (15)PRKAR1AGSTM2HLA-CHLA-Abirthweight (12, 31)
Genes (5): PRKAR1A, GSTM2, HLA-C, HLA-A, HLA-DRB1
